Paper: PMC4597608
Source: Rummagene, which extracts columns of genes from supplementary tables. Genes are given as human symbols even where the study used another organism, and not in the table's order.

Column: 12979_2015_42_MOESM2_ESM.xls-up_Q3_vs_Q4-Unnamed_13
Genes (264): AACS, AAGAB, AARS1, ABHD2, ACOT9, ACOXL, ACSS3, ACVR2A, AGFG1, AKT3, ANKHD1-EIF4EBP3, ANKLE2, ANKRD26, AP3D1, ARHGAP10, ARHGAP12, ARHGAP26, ARHGEF12, ARHGEF28, ARIH1, ARPC2, ASAP1, ASCC3, ASH2L, ATF2, ATG7, ATP2B4, ATXN10, AXIN1, B4GALT6, BABAM1, BACH2, BANP, BARD1, BAZ1A, BCR, BIRC6, BNC2, BTBD7, CAPZA1, CASP9, CCDC126, CCDC57, CD44, CFLAR, CHN1, CLK1, CNOT1, CNOT2, CORO1C, CPT1A, CREBBP, CRIM1, CSE1L, CTBP2, DCAF1, DERL1, DHDDS, DHTKD1, ELOVL5, ELP3, EPS15, ERBIN, ERMP1, ETF1, ETFA, ETNK1, FADS2, FAM169A, FAM53B, FANCA, FANCI, FANCL, FASTKD1, FBXL18, FBXW4, FCHO2, FNDC3B, GAB3, GCLM, GGA3, GRID2, GSAP, HAUS6, HINFP, HIP1, HIPK2, HIPK3, HM13, HNRNPC, HPS5, IARS1, ILF2, ILRUN, INTS4, IPO11, IQGAP1, ITCH, JADE1, JPT1, KDM4B, KHDC4, KMT2E, L3MBTL4, LPIN1, LRBA, LSM14A, MAP3K5, MAT2A, MBOAT2, MCTP2, MED13L, MEMO1, METTL3, MGA, MIB1, MID1, MNMIP1, MRPL30, MTHFD1L, MTMR3, MYBL1, MYO19, MYO9B, N4BP2L2, NCAPD3, NCKAP1, NCOA6, NFATC2, NFATC2IP, NFATC3, NOL10, NPLOC4, NRF1, NSD2, NUCLEOLIN, NUP160, NUP35, PAN3, PAPPA, PAPSS1, PARN, PARP4, PARP8, PCCA, PCNX1, PDHX, PDIA3, PHIP, PI4KA, PICALM, PIGP, PIKFYVE, PLEKHG4B, PLEKHM1, POLA2, POM121, PPFIA1, PPP1R12A, PPP4R1, PRDM10, PRDX3, PRRC2C, PTBP3, PTGR1, PTP4A2, PTPN12, PTPRG, PUM1, QTMAN, RAB11FIP1, RAB2A, RAC1, RASA2, RASSF8, RBM39, RBMS3, RBPMS, RC3H2, REXO4, RICTOR, RIPK1, RMDN3, RNF19B, RPL29, RSF1, RTN4, SAMD3, SANBR, SATB2, SDHAF2, SEC22A, SEC24B, SEMA4B, SETBP1, SETD2, SETD3, SFMBT2, SLC15A4, SLC20A2, SLC33A1, SLC45A4, SLC9A8, SMAD2, SMN1, SNX25, SNX27, SNX5, SNX7, SPIDR, SRBD1, SSH2, STK3, STX6, SUMF1, SUSD1, SYNE1, TADA2A, TAF1, TARS2, TBC1D12, TBCD, TBCEL, TJP1, TLCD4, TMEM138, TMEM165, TMEM181, TMEM245, TNPO3, TNS4, TRIO, TRRAP, TSG101, TTBK2, TTC13, TXNDC11, UBA2, UBE2K, UBP1, UBQLN1, UBR1, UBXN7, UNC79, UQCRC2, USP32, USP36, UXS1, VASP, VMP1, WAPL, WDHD1, WDPCP, WDR41, WSB2, WWC2, WWC3, ZDHHC4, ZFAND6, ZFY, ZKSCAN1, ZNF148, ZNF621, ZYG11A

Column: 12979_2015_42_MOESM2_ESM.xls-down_Q3_vs_Q4-Unnamed_13
Genes (244): ABCC1, ACACA, ACACB, ADAMTS17, ADGRA3, ADK, AFF3, AHCY, AIG1, ALDH7A1, AMBRA1, APBB2, APLF, ARHGEF4, ATE1, ATIC, ATRX, AXIN1, BACH2, BBS4, BCLAF1, BICD2, BICRAL, BLNK, BMP2K, BRCA1, C19orf47, CAMK4, CAPG, CAPRIN1, CARM1, CCDC66, CFAP251, CNOT7, CNOT9, CNPY3, COPA, CPNE1, CSE1L, CSRNP2, DAGLB, DAPK1, DDX11, DDX6, DHCR24, DHX34, DLG1, DLGAP1, DNAH14, DNMT3B, DUSP22, ELOC, ELP2, EML2, EML4, ERGIC1, ETFRF1, FAM53B, FASTK, FLI1, FLNB, FOXN3, FRYL, GALNT17, GCLC, GLI1, GLIS3, GLT1D1, GPI, GPT2, GRB10, GTF2I, HECW1, HERC2, HSDL2, IARS1, IL20RB, INTS12, INTS4, IPO7, IST1, ITGB6, ITGB8, ITPK1, KDM2A, KDM4B, KIF17, KIF26B, KLHL20, LDLRAD4, LEPROTL1, LITAF, LMTK2, LPAR1, LSM14A, MAN1A2, MAN2B2, MAP2K2, MAP4K2, MAT2B, MFN2, MFSD11, MGAT5B, MOCOS, MRPL4, MTNAP1, MTREX, MTUS1, MYH9, MYO10, NBEA, NDST1, NDUFB2, NEK6, NEK9, NFXL1, NPAS2, NPHP4, NPLOC4, NRIP1, NUP153, NUP62CL, ORC5, PARP8, PCGF1, PCNX2, PDE8A, PDGFRA, PEDS1-UBE2V1, PGLS, PHTF1, PHYKPL, PIGB, PIPOX, PKD2, PLTP, POGZ, POMT1, POPDC1, PPP4R3A, PREX1, PRMT5, PSMF1, PTBP3, PTGES2, PTPN14, PUM1, QDPR, QSER1, RAB3GAP1, RAB3IP, RABL2B, RANBP9, RANGAP1, RB1CC1, RBM33, RDH11, RERE, RFC4, RFWD3, RNF111, RPL23A, RRBP1, RSBN1L, SATB2, SCARB1, SDHC, SEC24A, SEPHS1, SETBP1, SLC22A23, SLC25A15, SLC35F5, SLC38A10, SLC71A2, SLC7A6, SLC9D1, SLF2, SMARCC1, SMG6, SPATS2L, SPG7, SPIDR, SPIN1, SPRED2, SS18, SSBP3, ST6GALNAC3, STARD10, STK3, STK40, STRBP, STT3A, SUN1, SUPT20H, TAF4B, TASOR2, TBC1D1, TBC1D22A, TCF4, TENT2, TET2, TFRC, TKT, TLE4, TM9SF2, TMCC1, TMEM106B, TMEM259, TMEM67, TNKS, TNS2, TOX2, TPTE2, TRAPPC10, TRAPPC8, TRIM35, TSG101, TTBK2, TTC31, TTC39C, TUBGCP5, UBAC2, UBAP2, UBE2I, UBE2L3, USP13, USP22, UTP4, UXS1, VAPA, VPS35L, WDHD1, WDR27, WDR7, WTIP, XPO6, ZBTB46, ZC3H7A, ZDHHC4, ZFC3H1, ZNF418, ZNF521, ZUP1

Column: 12979_2015_42_MOESM2_ESM.xls-up_Q1_vs_Q2-Unnamed_12
Genes (293): AAGAB, ABCA13, ABHD2, ACTR10, ACVR2A, ADK, AEBP2, AFAP1, AFF4, AGTPBP1, ALG8, ANKLE2, ANTXR1, ARHGAP12, ARHGEF12, ARID1B, ARIH1, ARMH3, ASCC3, ASH2L, ATAD2, ATF2, ATF6, ATP2A2, ATXN10, BAZ1A, BNC2, BRWD1, BUD23, CAPZA1, CARHSP1, CARMIL1, CAST, CCDC134, CCDC47, CCDC91, CD53, CDC14B, CDC27, CDK8, CDS2, CDYL, CHST15, CLASP1, CLASP2, CLEC17A, CLN3, CNOT2, CPEB3, CPNE1, CRIM1, CRPPA, CS, CSE1L, CTBP2, CTNNBIP1, DAB1, DCAF1, DCAF6, DDX11, DENND1B, DENND5B, DEPDC1B, DERL1, DHTKD1, DKC1, DLG1, DMC1, DPH7, DYNC2H1, DYNC2I1, DYRK1A, EIF2B3, EIF3D, EIF4A2, ELP3, EMC3, EML1, ENGASE, EPS15, ERBB2, ERBIN, ESYT2, EXOC4, EXOC6B, EXOC7, EXT1, EXT2, FADS1, FAM114A2, FAM135A, FAM169A, FANCL, FBXO7, FBXW4, FHIP2A, FHIP2B, FIP1L1, FKBP5, FNBP4, FNDC3B, FUT8, G3BP1, GALNT17, GAPDH, GCLM, GDPD5, GNB1, GPHN, GTF2H2C, HEATR5A, HIPK2, HMGCS1, HNRNPC, HUWE1, ICE2, ILKAP, INTS2, INTS4, IQGAP1, ITCH, ITGAV, KCNQ5, KDM1A, KIF17, KMT2C, LARP4, LDAH, LDLRAD4, LEPROTL1, LIG3, LMF2, LRCH3, LRIG1, LRRC37A, LRRK2, LZIC, MAP3K5, MARCHF6, MARK2, MBOAT2, MED13, MED13L, METTL3, MIB1, MINDY3, MKLN1, MPHOSPH8, MVB12B, MYO9B, NASP, NFATC2, NFATC3, NFX1, NID2, NLK, NPEPPS, NSD2, NUP155, NUP214, NUP98, OGDH, OMA1, PABPC1, PAN3, PATL1, PCNX1, PCNX2, PDS5B, PGPEP1, PHC3, PHEX, PHIP, PI4KA, PIAS2, PIGB, PIGN, PITPNB, PLCB1, PLPP4, POLA2, POPDC1, PRDX3, PRKCB, PRKG1, PTBP3, PTP4A2, PTPRA, QRICH1, RAB3GAP1, RABGGTA, RAD54L2, RB1CC1, RBM33, RBM39, REPS1, RHBDD1, RHEB, RNF13, RNFT2, RPAP2, RPL27A, RPL7A, RPS3A, RSF1, SAMD3, SANBR, SCLT1, SDHAF2, SEC22A, SEC24A, SENP6, SETD2, SETD3, SFMBT2, SLC16A1, SLC20A2, SLC30A7, SLC35D4, SLC35F2, SMN1, SNAPC4, SNTB2, SNX11, SRBD1, SRGAP1, SSH2, STRN, STT3B, STX6, STXBP5, SUCLG2, SUSD1, SYPL1, TADA2A, TFRC, TIMM23, TIMMDC1, TJAP1, TM2D1, TM4SF19, TM7SF3, TMEM131L, TMEM181, TMEM245, TNRC6C, TPCN1, TPM4, TRAPPC8, TRIM24, TRIO, TRIP12, TSEN2, TSPAN4, TTBK2, TTC13, TTC27, TTC39C, TUBGCP4, UBA2, UBAC2, UBAP2, UBE2D2, UBE3A, UBXN7, UHRF2, USP22, USP53, VMP1, VPS35L, WDPCP, WDR41, XPO1, YEATS2, ZBTB44, ZC3HAV1, ZCCHC7, ZDHHC20, ZDHHC4, ZFAND6, ZFX, ZFY, ZFYVE27, ZMYM2, ZNF148, ZNF236, ZNF268, ZNF277, ZNF292, ZNF430, ZNF639, ZNF85, ZRANB1

Column: 12979_2015_42_MOESM2_ESM.xls-down_Q1_vs_Q2-Unnamed_12
Genes (410): A2ML1, AARS1, AARSD1, ABCC1, ACSS3, ACTR2, ACVR1B, ACY1, ADAMTS6, ADAR, ADGRA3, ADIPOR2, AFF3, AGAP1, AGO2, AHI1, AK2, AKT3, ALDH1L1, AMBRA1, ANAPC2, ANAPC7, ANKHD1-EIF4EBP3, ANKRD11, AOPEP, AP2A2, ARHGAP5, ARHGEF12, ARID1A, ARMH3, ARPC1B, ARPC2, ARVCF, ASAP1, ASAP2, ASH1L, ASH2L, ATAD2, ATE1, ATF1, ATG7, ATP13A1, ATP2A1, ATRX, BABAM1, BACH2, BANP, BCAT1, BCR, BICRAL, BLTP3A, BMPR2, BZW2, C19orf47, C1orf198, CACHD1, CAP2, CAPN2, CAPZA1, CCDC57, CCNY, CCS, CD44, CD99L2, CDC14B, CDK14, CELF1, CELSR1, CEP128, CHN1, CIZ1, CLEC17A, CLIP1, CNN2, COP1, CPT1A, CSNK1G1, CSPP1, CTNNA2, CUX1, CYFIP1, CYP26B1, DAGLB, DAPK1, DBNL, DCAF17, DENND4A, DHRSX, DHX8, DIAPH1, DNA2, DNAH14, DNAJC6, DOCK1, DROSHA, DTL, DUS2, EARS2, EBF1, ECPAS, EEF2K, EFEMP1, EHMT1, EIF2AK4, EIF2S2, EIF3M, EIF4B, EIF4G3, ELF2, ELOC, EML5, EPB41L5, EZH1, FADS2, FAM13B, FANCA, FBF1, FBL, FBXO31, FBXO42, FBXO9, FCHSD2, FGD1, FKBP5, FKBP8, FLNA, FLNB, FNDC3B, FOXN3, FOXO1, FRYL, FTO, FXR1, GABPA, GABRE, GADD45A, GAK, GALNT17, GARIN1A, GCLM, GEMIN5, GFPT1, GFRA1, GLE1, GLG1, GLI1, GLIS3, GPI, GSR, GTF3C5, GUCY1A2, HEATR5A, HECW1, HECW2, HIBADH, HIP1, HIRA, HIVEP3, HM13, HNRNPM, HOOK3, HP1BP3, HSPA12A, HSPA9, IARS1, IDS, IFI30, IGF2BP2, IL4R, INPP4B, INTS4, IPO9, ITCH, ITGAV, ITPK1, JADE1, JPT1, KAT6B, KDM4B, KHDC4, KLC1, KLF12, KNTC1, LAPTM4A, LARP1B, LCOR, LDLR, LIN52, LITAF, LMNB2, LPAR1, LPIN1, LRCH3, LRP11, LRRFIP2, MAP3K5, MAP4K1, MAP4K2, MAPDA, MAPKAP1, MARCHF6, MAT2A, MCFD2, MCM3, MCOLN2, ME1, MEIS1, METAP2, MFN2, MFSD8, MGAT5B, MLH3, MOCOS, MPPED2, MSH3, MTCH2, MTOR, MVP, MYO10, MYO1C, MYO9B, MYT1L, NADSYN1, NARS2, NBAS, NCOA4, NDST1, NDUFS3, NFATC2IP, NFXL1, NHS, NIBAN2, NID1, NIPBL, NPHP4, NT5C3B, NTRK3, NUCLEOLIN, NUDT9, NUP107, NUP155, NUP98, OCA2, OCRL, OTUD7A, PABPC1, PACS1, PACS2, PARP8, PCNX2, PCSK6, PDCD6IP, PDE8A, PDGFRA, PDLIM5, PEX6, PFKP, PGLS, PHF13, PHLPP2, PICALM, PIMREG, PIP5K1C, PKD2, PKM, PLEKHM3, PLTP, POLR1B, PPA1, PPIL2, PPM1D, PPP2R3B, PPP3CB, PRDM4, PRELID3A, PRKAR1B, PRKDC, PRRX1, PSEN2, PSMB5, PSMD14, PTGR1, PTK2, PTP4A2, PTPA, PTPDC1, PTPN11, PTPN14, RAD23B, RANBP9, RANGAP1, RAPGEF5, RARS2, RBBP8, RBL2, RBM5, RBM6, RERE, REV3L, REXO4, RFWD3, RNF10, RNF111, RNF13, RNF170, RNF24, RPH3AL, RPL27A, RPS6KC1, RREB1, RRP12, RTN4IP1, RUSC2, SATB2, SCARB1, SCIMP, SCN8A, SCRIB, SEC24A, SETBP1, SETD5, SF1, SIK3, SKA3, SLBP, SLC25A16, SLC30A6, SLC3A2, SLC43A1, SLC9D1, SLF2, SMAD7, SMARCC1, SND1, SNRK, SPAG9, SPATS2L, SPG7, SPIDR, SPPL3, STIM1, STK3, SYNE1, TANC1, TASOR2, TATDN3, TBC1D14, TBC1D22A, TBCD, TBCK, TCF25, THADA, THSD4, TIMELESS, TIMM23, TIPIN, TLCD4, TLK2, TMEM165, TMEM209, TMEM230, TNFRSF19, TNKS, TNRC6A, TP63, TPST2, TPTE2, TRAM2, TRERF1, TRIM24, TRIO, TSG101, TTC17, TTC38, TTC7B, TTLL5, U2AF2, UBE2I, UBE2J2, UBE2K, UGGT1, UGGT2, USP10, USP13, USP32, USP45, USP9Y, UTP4, VASP, VIRMA, VPS13D, VPS35L, VPS39, WDFY3, WDR37, WWC2, XPO1, XPO6, YAP1, YTHDF2, ZBTB25, ZBTB35, ZBTB46, ZBTB8A, ZC3H7B, ZFAND3, ZKSCAN2, ZNF652, ZZEF1, ZZZ3

Column: 12979_2015_42_MOESM2_ESM.xls-up_Q1_vs_Q3-Unnamed_13
Genes (384): AACS, ABHD6, ACTR2, ADAMTS19, ADGRA3, ADK, AFF4, AGO3, ALDH7A1, ALG8, ANK2, ANKRD12, ANKRD26, ANKRD44, APBB2, APLF, ARHGAP10, ARHGAP17, ARID1B, ARIH1, ARPIN-AP3S2, ASAP2, ASCC3, ASPHD1, ATAD2, ATF6, ATIC, ATP2A2, ATP9A, ATRNL1, BABAM2, BACE2, BBS4, BICD2, BICRAL, BLTP3A, BMAL2, BMP2K, BRD9, BTBD9, CAST, CBFA2T2, CD276, CDC14B, CDC27, CDC42BPA, CDIN1, CDS2, CEP85, CEP95, CEP97, CHCHD3, CHST15, CIB2, CLTCL1, CNPY3, CPEB3, CPNE1, CREB5, CRIM1, CRPPA, CS, CSE1L, CSPP1, DACH1, DCAF1, DDX11, DDX21, DDX31, DENND1B, DENND5B, DEPDC1B, DGCR8, DHDDS, DLC1, DLG1, DLGAP1, DMC1, DNA2, DNAJC7, DOCK2, DPH7, DRAM1, DYNC2H1, EIF2B3, EIF3L, EIF4A2, ELF4, ELP2, ELP6, EMC1, EMC3, EML1, ERBB2, ERGIC1, ERI3, ETFRF1, EXOC4, EXOC7, EXT1, FAM135A, FAM169A, FANCA, FANCL, FBXL17, FBXL5, FBXW11, FHIP2A, FHIP2B, FKBP5, FNDC3B, FOCAD, FOXRED1, G3BP1, GALNT14, GALNT17, GAPDH, GDPD5, GGT7, GK5, GLI1, GLT1D1, GNAQ, GPHN, GPT2, GRHL2, GRID2, GRK3, GSK3B, HAUS6, HDAC5, HEATR5A, HECTD1, HERC2, HERC4, HERC5, HIPK1, HM13, HMGCS1, HSDL2, HUWE1, IL20RB, INTS4, IPO7, ITGAV, ITGB8, ITPK1, KCNQ5, KIF17, KIF18B, KMT2C, LDAH, LDLR, LDLRAD4, LIG1, LIG3, LMF1, LMF2, LMTK2, LRBA, LRIG1, LRP6, LRRC49, LRRK2, LTBP1, MAML3, MAP3K4, MAP4K5, MAPDA, MARCHF1, MARCHF6, MAST1, MBNL3, MC1R, MCTP1, MED13, MEIS1, MEMO1, MGAT5B, MID1, MOCOS, MPHOSPH8, MPRIP, MTREX, MTRF1, MYH14, MYH9, NASP, NEDD9, NEK1, NFX1, NID2, NINL, NPLOC4, NPRL3, NSMCE2, NTRK3, NUP153, NUP155, NUP160, NUP214, NUP62CL, NUP98, OSBPL1A, PARN, PATL1, PCBP2, PCNX1, PDE4D, PDIA5, PGPEP1, PHEX, PI4KA, PIAS2, PIGB, PIGN, PIPOX, POC5, POFUT3, POGZ, POLR3H, POMZP3, PPP4R3A, PPP6R3, PRB4, PRDX3, PRKCB, PRKG1, PRRC2C, PSEN1, PSEN2, PTBP3, PTPN13, PTPRA, PUM1, QSER1, RAB3GAP1, RABGGTA, RABGGTB, RABL2B, RAD17, RAD54L2, RAPGEF1, RB1CC1, RBM27, RBM33, RBM5, RBPMS, RCL1, RDH11, RERE, RFWD3, RMC1, RNF111, RNF121, RNF138, RNFT2, RPAP2, RPL27A, RPL29, RPL7A, RPS19, RPS3A, RSBN1L, RTKN, RTN4, SANBR, SATB2, SCAP, SCARB1, SCFD1, SDHC, SEC24A, SENP5, SENP6, SEPHS1, SEPTIN10, SETD2, SFMBT1, SFXN5, SLC16A1, SLC22A23, SLC30A7, SLC33A1, SLC35D4, SLC35F2, SLC35F5, SLC37A3, SLC38A1, SLC45A4, SLC9A1, SMARCC1, SMG6, SNAPC4, SND1, SNX11, SNX7, SOAT1, SPRED2, SRGAP1, SS18, ST6GAL2, ST6GALNAC3, STIL, STIM1, STK3, STRN, STT3A, STXBP5, SYPL1, TADA2A, TAF12, TAF4B, TASOR2, TBC1D1, TBC1D14, TBC1D19, TBC1D23, TBCK, TCF4, TET2, TFRC, TKT, TM2D1, TM4SF19, TM7SF3, TM9SF2, TMEM106B, TMEM116, TMEM245, TMEM59, TMEM67, TMOD3, TMX1, TNPO2, TNS2, TOM1L1, TOX2, TPRA1, TRAK1, TRAPPC10, TRIM24, TRIP12, TRMT2B, TSEN2, TSPAN4, TTBK2, TUBGCP4, TYK2, UBAC2, UFD1, USP11, USP53, USP54, UTP4, UVRAG, VAPA, VDAC2, VPS13D, WAPL, WDHD1, WDPCP, WDR37, WDR59, WWC2, XPO6, YEATS2, ZC3H4, ZDHHC4, ZFAT, ZFC3H1, ZFYVE27, ZMYM2, ZNF12, ZNF236, ZNF268, ZNF418, ZNF512, ZNF521, ZNF532, ZNF559, ZRANB1, ZUP1, ZYG11A

Column: 12979_2015_42_MOESM2_ESM.xls-down_Q1_vs_Q3-Unnamed_13
Genes (497): AAGAB, AARS1, ABCC1, ACAP2, ACOT8, ACTR10, ACVR2A, ADAR, ADSL, AEBP2, AFG3L2, AFTPH, AGFG1, AGTPBP1, AKAP10, ANAPC2, ANKRD11, AP3D1, AP3S2, ARF3, ARHGAP12, ARHGAP26, ARHGEF12, ARHGEF28, ARID1B, ARL13B, ARL15, ARPC2, ARVCF, ASPH, ASXL1, ATM, ATP5F1C, ATP5PD, ATP6V0A1, ATP6V1E1, ATP7A, ATP8A1, ATP8B4, ATXN10, ATXN2, AXIN1, BACE2, BACH2, BANP, BARD1, BAZ1A, BBX, BCL11B, BFAR, BICD1, BIRC6, BLNK, BLTP3A, BMPR2, BNC2, BRAF, BRAP, BRWD1, BUB1B, BUD23, CAMKMT, CAMSAP1, CAPNS1, CBFA2T2, CCAR1, CCDC126, CCDC88C, CCDC90B, CCNY, CCS, CCSER2, CCT3, CDK14, CDK17, CDK8, CDKAL1, CDYL, CELF1, CFLAR, CLK1, CLNS1A, CNN2, CNOT1, CNOT2, CNOT6L, CNST, COG2, COP1, COPA, COQ2, CORO1C, CPT1A, CREBBP, CRIM1, CTBP2, CTDSPL2, CUX1, CXXC5, CYRIB, DAP3, DCAF17, DCAF6, DCAF8, DCTD, DCUN1D4, DDI2, DENND1A, DEPDC5, DIAPH1, DLST, DNAJB6, DNAJC16, DNAJC3, DNMT1, DOP1B, DUSP3, DYRK1A, ECPAS, EHD2, EHMT1, EIF2AK4, EIF3I, EIF4G3, ELF2, ELMOD3, EML5, ENGASE, ENOPH1, EPB41, EPHB4, EPS15, ERBIN, ERCC6L2, ESYT2, ETFA, EXOC6B, EXOSC1, EYA3, FAM114A2, FAM120A, FAM185A, FAM53B, FANCI, FANCL, FARP2, FBXL17, FBXL20, FBXO42, FBXO7, FBXO9, FBXW4, FCHO2, FCHSD2, FGGY, FIP1L1, FKBP5, FKBP8, FLI1, FLNA, FLNB, FNBP1, FNDC3B, FNIP1, FNTA, FOXK2, FOXO1, FOXP1, G3BP1, GABPA, GABPB1, GAK, GALK2, GCLM, GFRA1, GGA3, GLRX3, GNB1, GON4L, GPATCH2L, GPHRA, GPI, GSK3B, GSR, GTF2IRD2, GTF3C5, GUSB, HACE1, HADHB, HBS1L, HERC1, HERPUD2, HIKESHI, HNRNPC, HNRNPM, HNRNPUL1, HOOK3, HP1BP3, HSPA9, IARS1, IBTK, IDS, IFI30, IFT46, IKZF1, INO80, INSR, INTS2, INTS4, IRAG2, ITCH, KDM1A, KDM4B, KDM8, KHDC4, KLHDC10, KLHDC4, KLHL2, KNTC1, LARP1B, LARP4, LCLAT1, LCOR, LDLR, LEPROTL1, LHPP, LPIN1, LPP, LRBA, LRCH3, LSM14A, MAD1L1, MAP2K4, MAP4, MARK3, MARK4, MAT2A, MBNL1, MCCC2, MCUB, MED13L, MEMO1, METTL15, METTL3, MIB1, MKLN1, MRPS35, MRRF, MTMR3, MYO10, MYO9B, NAA38, NAP1L4, NBAS, NCOA6, NDUFA10, NEK7, NFAT5, NHS, NOL10, NPAT, NRDC, NRF1, NRIP1, NSD1, NSD2, NUP153, NUP214, NUP35, NUP42, NUP54, NUP98, ODR4, OGDH, OGFOD1, ORC4, PABPN1, PALS1, PAN3, PAPOLG, PAPPA, PAPSS1, PCMT1, PCNX2, PDE8A, PDHX, PDLIM5, PDSS1, PDXK, PHACTR4, PHC3, PHF14, PHIP, PHLPP2, PICALM, PIK3C3, PIMREG, PIP5K1A, PITPNB, PLEKHA2, PLEKHM1, PLEKHM3, POLR2A, POLR2J, POLR3C, POM121C, PPFIA1, PPM1B, PPM1D, PPP1CB, PPP1R12A, PPP2R3B, PPP4R1, PPP6R2, PRKCB, PRKCI, PRKDC, PRRC2B, PRRX1, PSEN1, PTDSS1, PTGES3, PTK2, PTP4A2, PTPN11, PTPN12, PTPN22, PUM1, PWP2, QTMAN, RAB11FIP1, RAB3IP, RABEPK, RAC1, RAD23B, RAD51B, RALY, RAPGEF5, RBM23, RBM33, RBM39, RBM4B, RBM5, RBMS3, RCBTB2, RELL1, RERE, RFWD3, RFX3, RHEB, RHOT1, RICTOR, RIPK1, RMDN3, RNF149, RNF170, RNF38, RPH3AL, RSF1, RTN4, RTN4IP1, RYK, SAMD3, SANBR, SAP130, SATB1, SCAF8, SCIMP, SCLT1, SDAD1, SDHAF2, SEC31A, SETBP1, SETD2, SETD3, SFMBT2, SLC15A4, SLC43A1, SLC45A4, SLC7A6, SLTM, SMARCC1, SMARCD1, SMG1, SMN1, SNTB2, SNX1, SNX27, SNX5, SOCS7, SPAG9, SPATS2, SPIDR, SRBD1, SRSF4, SSH2, STAU2, STIM1, STK40, STX5, STX6, STXBP5, SUCLG2, SUMF1, SUSD1, SUZ12, SYMPK, SYTL3, TADA2A, TAOK3, TBC1D22A, TBCD, TBCEL, TCEA1, TCF25, TDRD3, TEP1, TFCP2, TGFB1, TIMM23, TIMMDC1, TIPIN, TLK2, TMCC1, TMEM181, TMEM245, TMEM50A, TNPO3, TNRC6A, TNS4, TPM4, TRA2B, TRAF5, TRIM35, TRIO, TRMT2B, TRPM7, TSEN2, TSLIG1, TTBK2, TTC7B, TXLNG, TXNDC11, UBA2, UBA52, UBAP2, UBAP2L, UBE2D2, UBE2K, UBE3A, UBQLN1, UBR1, UBR5, UBXN4, UBXN7, UIMC1, UQCRC2, URI1, USHBP1, USP10, USP25, USP32, USP34, USP36, USP4, USP45, USP9Y, UXS1, VAPB, VMP1, VPS13D, WDR20, WDR27, WDR37, WDR41, WDR7, XPNPEP3, XPO1, XRN2, YWHAE, ZC3H7B, ZC3HC1, ZCCHC4, ZFAND6, ZFR, ZFX, ZFY, ZKSCAN1, ZNF148, ZNF236, ZNF277, ZNF292, ZNF430, ZNF652, ZNF766, ZNF85, ZZZ3

Column: 12979_2015_42_MOESM2_ESM.xls-up_Q2_vs_Q4-Unnamed_13
Genes (411): AACS, AARS1, ABAT, ACOT9, ACOXL, ACSS3, ADAMTS19, ADGRA3, ADIPOR2, AFF3, AGAP1, AGFG1, AGO3, AMBRA1, ANAPC7, ANKHD1-EIF4EBP3, ANKLE2, ANKRD26, ANKRD44, ANXA2, ANXA7, AOPEP, ARHGEF12, ARHGEF28, ARID1A, ARID1B, ARL6IP6, ARMH3, ARNT2, ASAP1, ASAP2, ASCC3, ASH1L, ATE1, ATG7, ATP13A1, ATP2A3, ATP6V0A1, ATP9A, ATXN2, BABAM1, BACH2, BARD1, BBS1, BCAS3, BCR, BLTP3A, BMP2K, BNC2, BRF1, BTBD7, BTBD9, BZW2, C19orf18, CACHD1, CANX, CAPN2, CAPZA1, CASP9, CCDC126, CCDC50, CCDC57, CD44, CD99L2, CDC123, CDC14B, CDK14, CELF1, CEP128, CEP95, CHN1, CIZ1, CLEC17A, CLIP1, CLTCL1, COP1, CPNE1, CPT1A, CPT1C, CREB5, CRIM1, CSE1L, CSNK1G1, CSPP1, CTBP2, CTPS1, CTTN, CUX1, DAGLB, DBNL, DCAF1, DCLK2, DDX21, DDX31, DENND4A, DGCR8, DHDDS, DHRSX, DHTKD1, DLC1, DNA2, DNAJB6, DNAJC7, DOCK11, DONSON, DPP8, DROSHA, DYNC2H1, EIF2S2, EIF4B, ELF4, ELOC, ELP6, EML5, ERBB2, ERC1, ERI3, ERMP1, ERN1, ETF1, ETFA, ETNK1, FADS2, FANCA, FANCI, FANCL, FASTKD1, FBL, FBXL18, FBXO42, FBXW11, FNDC3B, FNIP1, G3BP1, GAPDH, GARIN1A, GBF1, GCAT, GGT7, GLI1, GNAQ, GNB1, GOLGA4, GPI, GRHL2, GRID2, GRK3, GSAP, HAUS6, HECW1, HERC4, HERC5, HERPUD2, HIP1, HIPK3, HIRA, HM13, HOOK3, HP1BP3, HPS5, HSDL2, IARS1, ICMT, IDS, IGF2BP2, IL4R, ILF2, INPP4B, INTS4, ITFG2, ITGA1, JADE1, JPT1, KCNH1, KDM4B, KHDC4, KLC1, KLHDC10, KMT2C, L3MBTL4, LAPTM4B, LCOR, LDLR, LIG1, LIN52, LMTK2, LPIN1, LRCH3, LRRFIP2, LRRK2, LTBP1, LTBP4, MAN1A2, MAP3K4, MAPDA, MAPKAPK3, MARCHF1, MAT2A, MBTPS2, MCF2L2, MEIS1, MEIS3, MEMO1, METTL3, MID1, MLH3, MNMIP1, MSH3, MTCH2, MTHFD1L, MTOR, MTREX, MTRF1, MYH14, MYO19, MYO1C, MYO9B, NBAS, NBEA, NCAPD3, NCKAP1, NCOA6, NEMF, NFATC2IP, NFX1, NFXL1, NOL10, NRF1, NTRK3, NUCLEOLIN, NUDT9, NUP160, NUP214, NUP35, NUP54, NUP88, NUP98, NXN, OAT, OCA2, OCRL, OTUD7A, PACS2, PAN3, PAPPA, PARP4, PCCA, PCNX1, PCNX2, PCSK6, PCYT2, PDE4D, PDHX, PGPEP1, PHF13, PI4KA, PIGP, PIK3C3, PIKFYVE, PITPNA, PKM, PLPP1, POLA2, PPA2, PPM1D, PPP2R5A, PPP3CB, PPP6R3, PRDM10, PRDX3, PRELID3A, PRKAR1B, PRKDC, PRRC2C, PSEN2, PTBP3, PTGR1, PTK2, PTPDC1, PTPRE, PTPRG, QSER1, RAB2A, RAB40C, RABGGTA, RASSF8, RAVER2, RBBP8, RBM5, RBM6, RBPMS, RC3H2, RERE, REXO4, RNF121, RNF13, RNF138, RNF24, RNPEP, RPL27A, RPL29, RRP12, SANBR, SARS2, SATB2, SCARB1, SCRIB, SCYL2, SDHAF2, SEC23A, SEC24A, SEC24B, SEMA4B, SEMA6A, SENP6, SETD5, SF1, SFT2D2, SKA3, SLBP, SLC15A4, SLC30A6, SLC31A1, SLC33A1, SLC45A4, SLC9D1, SMAD2, SMARCC1, SNX19, SNX25, SNX27, SNX7, SPAG9, SPARC, SPECC1, SPG7, SPIDR, SPPL3, SSBP3, STK3, STK39, STXBP5, SYNE1, TADA2A, TAF1, TANC1, TANK, TATDN3, TBC1D12, TBC1D19, TBC1D23, TBCD, TBCK, TCF25, THADA, TIMELESS, TIMM23, TJP1, TLCD4, TLK2, TM7SF3, TMEM165, TMEM209, TMEM230, TMX1, TNPO3, TNS4, TOM1L1, TP63, TPRA1, TRAM2, TRAPPC10, TRIM24, TRRAP, TSC2, TSG101, TTC38, UBE2K, UBP1, UGGT2, USP11, USP32, USP36, USP45, UTP4, UXS1, VASP, VPS13D, WAPL, WDFY3, WDHD1, WDR37, WDR59, WWC2, XPO1, YEATS2, YTHDF2, ZBTB35, ZBTB46, ZBTB8B, ZDHHC4, ZFAT, ZFHX4, ZMYM4, ZNF236, ZNF512, ZNF521, ZNF621, ZRANB1, ZUP1, ZYG11A

Column: 12979_2015_42_MOESM2_ESM.xls-down_Q2_vs_Q4-Unnamed_13
Genes (545): AAGAB, ABCA13, ABCC1, ABHD2, ACACA, ACAP2, ACER2, ACTR10, ACVR2A, ADD3, ADGRL2, ADSL, AEBP2, AFAP1, AFG3L2, AGAP1, AGO3, AGTPBP1, AHCY, AIG1, AKAP10, AKT3, AMBRA1, ANKLE2, ANKRD13C, ANKRD17, ANTXR1, ARHGAP17, ARHGAP26, ARHGEF12, ARID1B, ARID3B, ARL15, ARMH3, ARVCF, ASAP1, ASH2L, ASPH, ASXL1, ATF2, ATIC, ATM, ATP5PD, ATP6V1E1, ATP8A1, ATP9B, ATXN10, ATXN2, AURKB, AXIN1, BACH2, BANP, BBX, BCL11B, BFAR, BIRC6, BLNK, BRAF, BRAP, BRCA1, BRWD1, BUD23, CAMK4, CAMKMT, CAMSAP1, CAPNS1, CAPRIN1, CAPZA1, CAST, CBFA2T2, CCAR1, CCDC134, CCDC47, CCDC50, CCDC88C, CCSER2, CCT3, CD53, CDC27, CDK17, CDK8, CDYL, CERS6, CFLAR, CHAF1A, CLASP1, CLASP2, CLK1, CLK2, CLNS1A, CLPX, CNOT1, CNOT2, CNOT6L, CNST, CNTNAP3B, COG2, CORO1C, CRIM1, CRLF3, CRLS1, CS, CSRNP2, CTBP2, CTDSPL2, CXXC5, CYRIB, DAB1, DAP3, DAZAP1, DCAF6, DCAF8, DDI2, DDX11, DDX55, DDX6, DENND1A, DHRSX, DKC1, DLGAP1, DLST, DMXL2, DNAI4, DNAJC3, DNMT3B, DUSP3, DYM, DYNC2I1, DYRK1A, ECPAS, EDC3, EIF4G3, ELF2, ELP2, ELP3, EMC3, EML2, EML4, ENGASE, ENOPH1, EPB41, EPS15, EPS15L1, ERBIN, ERCC6L2, ESYT2, ETFA, EXOC6B, EXOSC1, EXT1, EXT2, EYA3, FAM114A2, FAM120A, FAM185A, FARP2, FBXO31, FBXO7, FBXW4, FCSK, FGGY, FIP1L1, FKBP5, FLI1, FNBP1, FNDC3B, FNIP1, FNTA, FOXK2, FOXP1, FRYL, FUT8, G3BP1, GABPB1, GALK2, GCLC, GCLM, GDI2, GLS, GNB1, GOLGA4, GON4L, GPATCH2L, GPHRA, GPI, GRB10, GSK3B, GTF2H2C, GTF2I, GTF2IRD2, HACE1, HBS1L, HERC1, HERPUD2, HGS, HIKESHI, HIPK2, HMGCS1, HNRNPC, HP1BP3, HPS4, HROB, HUWE1, IBTK, ICE2, IKZF1, ILKAP, INO80, INTS2, INTS4, IRAG2, ITCH, ITGB6, KDM1A, KDM2A, KDM4B, KDM8, KEAP1, KHDC4, KIF17, KIF26B, KLHDC10, KLHL2, KLHL20, KLHL8, KMT2C, KMT2E, KPNB1, LARP1B, LARP4, LCLAT1, LCOR, LDLR, LDLRAD4, LEPROTL1, LMBR1, LPAR1, LPIN1, LPP, LRBA, LRCH3, LRP5, LRRC37A, LRRK1, LSM14A, LZIC, MAN1A2, MAN2B2, MAP2K4, MAP3K5, MAPK9, MARCHF6, MARK3, MCCC2, MCUB, MED13L, METTL3, MGA, MIB1, MIGA1, MINDY3, MKLN1, MPHOSPH8, MRPS35, MRTFA, MTHFD1L, MTMR3, MVB12B, MYLK, MYO10, MYO9B, N4BP2L2, NAP1L4, NBAS, NBEA, NDUFA10, NDUFB2, NEK7, NEK9, NFAT5, NFATC3, NID2, NLK, NMRAL1, NPAT, NPLOC4, NRDC, NRIP1, NSUN2, NUP153, NUP155, NUP42, NUP43, NUP54, NUP62CL, ODR4, OGDH, OMA1, ORC4, PAN3, PAPOLG, PARP8, PATL1, PCMT1, PCNX1, PCNX2, PDE8A, PDK1, PDS5A, PDS5B, PDSS1, PDXK, PEDS1-UBE2V1, PGLS, PHAF1, PHC3, PHIP, PI4KA, PIK3C3, PIK3CD, PIP5K1A, PITPNB, PLCB1, PLEKHM1, POM121C, POMT1, POPDC1, PPFIA1, PPM1B, PPP1CB, PPP2R3B, PPP4R1, PRDM2, PREX1, PRKCA, PRKCB, PRKCI, PRRC2B, PSEN1, PTDSS1, PTGES3, PTPN12, PTPN14, PUM1, PUS7, QDPR, QTMAN, R3HDM1, RAB11FIP1, RAB3IP, RABEPK, RABL2B, RAD23B, RAD51B, RAD54L2, RALY, RAN, RB1CC1, RBM23, RBM33, RBM39, RBM4B, RBM5, RCBTB2, RELL1, REPS1, RERE, RFC4, RHBDD1, RHEB, RHOT1, RICTOR, RNF13, RNF149, RNF19B, RNF38, RPA2, RPL13, RPL23A, RPL5, RPS3A, RPS6KA1, RRBP1, RSF1, RSRC1, RTN4, RUNX1, RYK, SAMD3, SAP130, SATB1, SCAF8, SCFD1, SCLT1, SCUBE3, SDAD1, SDHAF2, SEC11A, SEC22A, SEC24A, SEC31A, SELENOI, SETD2, SETD3, SFXN5, SGMS1, SIRT5, SLC30A6, SLC30A7, SLC37A3, SLC38A1, SLC71A2, SLC7A6, SLC9D1, SLMAP, SLTM, SMARCC1, SMN1, SND1, SNX1, SNX27, SNX5, SOAT1, SOS2, SPAG9, SPG21, SPIN1, SRBD1, SRSF4, SSH2, STARD10, STAU2, STIM1, STK40, STRBP, STT3B, STX5, STX6, SUCLG2, SUGP1, SUPT20H, SUZ12, SYMPK, TADA2A, TAOK3, TBC1D1, TBC1D3, TBC1D4, TBCD, TBCEL, TCF4, TDRD3, TENT2, TENT4A, TEP1, TEX10, TFCP2, TFRC, TGIF2, TIMM23, TIMMDC1, TMEM131L, TMEM181, TMEM245, TMEM259, TMEM268, TMEM50A, TMTC2, TNPO1, TNPO3, TNRC6C, TPM4, TRA2B, TRAF5, TRAPPC8, TRIM35, TRIO, TRIP13, TRMT2B, TRPM7, TSG101, TSLIG1, TTBK2, TTC13, TTC27, TTC39C, TUBGCP3, TXNDC11, UBA2, UBA52, UBAP2, UBAP2L, UBE2D2, UBE2G1, UBE2K, UBE3A, UBQLN1, UBR5, UBXN7, UHRF2, URI1, USHBP1, USO1, USP14, USP25, USP3, USP34, USP4, UXS1, VAPB, VGLL4, VMP1, VPS35L, WDR20, WDR27, WDR37, WDR41, WDR7, WTIP, XPNPEP3, XPO1, XPO6, XPR1, XRN2, YEATS2, YWHAE, ZBTB44, ZC3H7A, ZCCHC7, ZDHHC20, ZDHHC4, ZFAND6, ZFR, ZFX, ZFY, ZNF124, ZNF148, ZNF236, ZNF277, ZNF292, ZNF418, ZNF430, ZNF639, ZNF766, ZNF85
